Paper: PMC3045430
Gene lists read by software from the paper's tables and supplementary files (Rummagene). Names were converted to human gene symbols, whatever the organism studied; row order is not kept.

Column: pone.0017272.s006.xls-rRNA_Processing-Unnamed_1
Caption: heat shock GRO data for the 67 genes of the ‘Protein folding’ GO category (**Table S3**)  Parameters (real RA, theoretical RA and TR) for the genes of the GO categories ‘Protein Folding’, ‘Ribosomal Protein’ and ‘rRNA Processing.’ (XLS)  Click here for additional data file
Genes (59): FHL1 NOP58 PWP1 RUVBL2 DIS3 MPHOSPH10 RCL1 PWP2 EXOSC3 WDR46 RSL1D1 RRP1 DKC1 EXOSC1 MBD5 DHX16 EXOSC6 DDX47 REXO4 TSR1 PEX5 RRS1 KRR1 SIK1 GTPBP4 NIP7 MRTO4 NHP2 SSU72 NOC4L POP1 EXOSC10 POP4 IMP3 EXOSC9 NGDN RRP8 POP5 EXOSC8 NSMCE3 HAS1 RRP9 NOP14 NOL6 EBNA1BP2 EMG1 IMP4 DCLRE1A BMS1 RPL30 POP7 RBM28 UTP18 MDN1 WDR36 DDX52 NOP2 EXOSC4 RPLP1
